Paper: PMC7298502
Source: Rummagene, which extracts columns of genes from supplementary tables. Genes are given as human symbols even where the study used another organism, and not in the table's order.

Column: ott-13-5495.nxml--Gene_Name
Caption: than 80 for in-depth analysis, including AFF1, CHCHD10, FOSL2, NKX2-4, SETD5, ZFHX4 and SERTAD3 (**Table 2**)  Details of miR-92a Target Genes (Information from NCBI, StarBase and miRDB)AFF1CHCHD10FOSL2NKX2-4SETD5ZFHX4SERTAD3
Genes (7): CHCHD10, SERTAD3, ZFHX4, FOSL2, NKX2-4, SETD5, AFF1
